Paper: PMC3480877
Gene lists read by software from the paper's tables and supplementary files (Rummagene). Names were converted to human gene symbols, whatever the organism studied; row order is not kept.

Column: 1471-2164-13-420.nxml--Gene_Name
Caption: Using recent genetic maps published for Atlantic salmon, rainbow trout [**4**]  Genomic positions of salinity tolerance candidate genes in stickleback (Gasterosteus aculeatus)atp1α1CaSRCFTRnovelCOL1A1COL1A2GHRIGF2NKCC1SPARC
Genes (7): COL1A1, COL1A2, GHR, IGF1, IGF2, SLC12A2, SPARC

Column: 1471-2164-13-420.nxml--ENSEMBL_Annotation
Genes (7): CFTR, COL1A1, COL1A2, GHR, IGF2, SLC12A2, SPARC

Column: 1471-2164-13-420-S11.xlsx-paralog-sort-EXOC3L2
Caption: (i.e., synteny blocks), while all single hit paralogous loci were ignored (see Additional file **11**)  Additional file 11Paralogous genes in three-spined stickleback (Gasterosteus aculeatus)  Click here for file
Genes (1551): AAK1, AANAT, ABCA1, ABCA4, ABCB11, ABCB6, ABCC1, ABCC4, ABCG2, ABCG4, ABHD12B, ABHD2, ABHD5, ABHD6, ABHD8, ABI1, ABLIM1, ABLIM3, ABTB3, ACAP3, ACLY, ACO2, ACOT11, ACSF2, ACSL1, ACTC1, ADA2, ADAM10, ADAM11, ADAM12, ADAP1, ADAP2, ADARB1, ADARB2, ADCY1, ADCY3, ADCY9, ADCYAP1, ADCYAP1R1, ADD3, ADH4, ADK, ADNP, ADORA2A, ADRA1A, ADRA2A, ADRA2C, ADRB2, AFAP1L1, AFG1L, AGFG1, AGXT, AHCYL2, AK7, AKIRIN2, AKR1D1, AKT2, AKT3, ALCAM, ALDH18A1, ALDH9A1, ALDOA, ALDOC, ALX4, AMPD3, ANGPTL3, ANK1, ANKIB1, ANKRD10, ANKRD13C, ANKRD28, ANKRD33B, ANO2, ANO5, ANO8, ANO9, ANP32E, ANPEP, ANTXR1, ANXA1, ANXA11, ANXA13, ANXA2, ANXA5, AP1M2, AP1S2, AP2M1, APLNR, APOBEC2, APOD, AQP10, AQP8, AQP9, ARFIP2, ARHGAP21, ARHGAP22, ARHGAP27, ARHGAP35, ARHGEF10L, ARHGEF7, ARK2C, ARL14, ARL6IP5, ARR3, ARRDC1, ARVCF, ASB12, ASB13, ASF1B, ASIC1, ASMT, ATCAY, ATF6, ATP11A, ATP13A3, ATP1A3, ATP1B1, ATP2A1, ATP2A2, ATP2B1, ATP5F1A, ATP5MC3, ATP5PF, ATP6V0A2, ATP6V0C, ATP6V1A, ATP6V1C1, ATRNL1, ATXN7L3, AXIN1, AXIN2, AZIN1, B3GALT1, B3GLCT, BAIAP2L1, BAX, BCAP29, BCL2L1, BCL6, BCO2, BEGAIN, BIN1, BMP10, BMPR1B, BNIP1, BNIP3, BNIP3L, BOK, BRD1, BRF1, BRINP3, BRMS1L, BRSK1, BTBD10, BTBD3, BTF3L4, BZW1, C1QL1, C1orf21, C7, CABP5, CABP7, CACNA1E, CACNA1S, CACNA2D1, CACNA2D4, CACNB2, CACNG1, CACNG4, CACNG5, CADM1, CADM2, CALB2, CALN1, CALR3, CAMKK1, CAMSAP1, CAMSAP2, CAMSAP3, CANT1, CAPN3, CAPN5, CAPNS1, CAPRIN1, CAPZA3, CARMIL1, CARMIL3, CASK, CASP3, CAVIN2, CBLN3, CBX1, CBX3, CBX4, CBX8, CCBE1, CCDC106, CCDC149, CCKAR, CCN1, CCND2, CCNG2, CCNT2, CCNY, CCR6, CD151, CD9, CDA, CDC14A, CDC34, CDC42EP4, CDC50A, CDHR1, CDK17, CDK5R1, CDK5R2, CDKL5, CDR2, CDR2L, CELF3, CERK, CERS2, CERS4, CERS5, CERT1, CFAP20, CGNL1, CHAC1, CHAT, CHCHD3, CHL1, CHMP4B, CHMP5, CHRM2, CHRM5, CHRNA1, CHRNA6, CHRNA9, CHRNB3, CHST12, CHST13, CHST3, CHUK, CIB2, CITED4, CKB, CKM, CLDN18, CLDND1, CLEC3B, CLIC5, CLINT1, CLK2, CLPTM1L, CLSTN2, CLTC, CMKLR1, CNKSR2, CNMD, CNOT3, CNR1, CNRIP1, CNTN3, CNTN4, CNTNAP2, COL11A1, COL12A1, COL14A1, COL1A1, COL2A1, COL6A2, COL8A1, COL9A1, COLEC12, COLGALT1, COMTD1, COPB2, COQ8A, CORO2A, COX5A, COXFA4, COXFA4L2, CPEB4, CPNE5, CPNE8, CPNE9, CPO, CPZ, CRABP2, CRACR2A, CRAT, CREB1, CREB5, CRHBP, CRIP2, CRK, CRLF1, CRTAC1, CRTC1, CRY1, CRYBB3, CSDC2, CSGALNACT1, CSK, CSMD3, CSNK1E, CSNK1G2, CSRNP1, CSRP1, CTDSP1, CTDSPL, CTDSPL2, CTNND1, CTNND2, CTPS1, CTSB, CTSS, CUL3, CUL5, CXCL12, CXCR4, CYB561A3, CYLD, CYP19A1, CYP2J2, CYP2W1, CYTH1, CYTH3, DACH1, DAG1, DCAF7, DCLK1, DCLK2, DCTN6, DCUN1D2, DDA1, DDHD1, DDIT4, DDR2, DDX17, DDX39A, DDX5, DENND11, DENND2A, DENND3, DENND5B, DEPDC7, DGKZ, DHDH, DHRS13, DHRSX, DHX15, DIPK1A, DIRAS1, DKK3, DLGAP1, DLGAP2, DLGAP4, DLL4, DLST, DMBX1, DNAI7, DNAJA2, DNAJB1, DNAJB12, DNAJB5, DNAJB9, DNAJC11, DNAJC16, DNAJC5G, DNAJC7, DNM1L, DNM2, DNMT3A, DOCK9, DPP9, DPYSL2, DPYSL5, DRD1, DSCAM, DTX4, DUSP10, DUSP15, DUSP19, DUSP29, DYNC1I2, DYNLT3, EDC3, EDNRB, EEF1D, EEIG1, EEIG2, EFNA1, EFNA3, EFNA5, EFNB2, EHMT1, EIF4E, EIF4E3, EIF4G2, ELAPOR2, ELAVL1, ELF2, ELK3, ELL, ELOVL1, ELOVL4, EMP1, EMP3, EN1, ENO2, ENPP2, ENTPD5, EOMES, EPHB1, EPHB2, EPHB3, EPS8L1, ERC1, ERGIC2, ESRRB, ESYT2, EVL, EXOC3L2, EXT1, EZR, F2R, F9, FABP2, FABP6, FAM117A, FAM163A, FAM180A, FAM184A, FAM219A, FAM222A, FAM222B, FAM78B, FAM8A1, FARP1, FAXC, FBLN1, FBXL14, FBXO40, FCHSD2, FEZ2, FGD4, FGD6, FGF10, FGF14, FGF4, FGF6, FGF8, FGFR1, FGFRL1, FGL2, FHL1, FHL2, FHL3, FHOD3, FILIP1, FKBP10, FKBP14, FLOT1, FLOT2, FLRT1, FLRT2, FLVCR2, FMN1, FMNL1, FMNL2, FNDC5, FNDC7, FOXB1, FOXF2, FOXO1, FREM2, FRMD4B, FRMD5, FRMPD4, FSCN1, FSCN2, FSTL1, FURIN, FUT9, FYCO1, FYN, FZD3, FZD7, FZR1, GABARAPL2, GABRA5, GABRA6, GABRB2, GABRG3, GABRR1, GABRR2, GAD1, GADD45A, GADD45B, GADD45G, GAL3ST1, GALNT18, GALNT8, GALR1, GAS2, GATAD2A, GBGT1, GCDH, GCG, GCGR, GDE1, GDF6, GDNF, GDPD4, GDPD5, GFI1, GFRA1, GFUS, GGA1, GGA3, GGT5, GID4, GIT2, GJA5, GJA9, GJB3, GJC1, GJD2, GLG1, GLMN, GLO1, GLRB, GLS, GLS2, GLTP, GLUL, GNA11, GNA13, GNA14, GNAI1, GNAS, GNB3, GNB5, GNG12, GOLGA7, GOLGA7B, GOLPH3, GORASP2, GOSR1, GPAT4, GPC1, GPC6, GPD1, GPER1, GPHN, GPI, GPM6A, GPM6B, GPR137B, GPR155, GPR158, GPR17, GPR20, GPR22, GPR26, GPR34, GPR37, GPR61, GPRC5B, GPSM2, GPT, GPX4, GRAMD2A, GRAMD2B, GRAMD4, GRB10, GRHL2, GRIA2, GRIA3, GRIA4, GRID2IP, GRIK1, GRIK5, GRIN2B, GRIN2C, GRIN3B, GRINA, GRIP2, GRK1, GRK7, GRM1, GRM4, GRM5, GRM7, GRM8, GRN, GRPR, GRTP1, GSE1, GSK3A, GTF2F2, GTPBP2, GUCA1C, GUCY2C, GUK1, GXYLT1, GYG1, HABP2, HACD3, HAPLN3, HBP1, HCN2, HCN3, HDAC1, HDAC4, HECW2, HEPACAM, HERPUD2, HES1, HES5, HES6, HEY1, HGF, HHATL, HIBADH, HK1, HLF, HMBOX1, HMOX1, HMX3, HNRNPAB, HNRNPL, HNRNPLL, HOMER1, HOMER3, HOXA11, HOXA2, HOXA9, HOXB13, HRH2, HRH4, HS2ST1, HS3ST2, HS6ST3, HSD17B12, HSPA4, HSPA8, HTR1B, IDH2, IDH3A, IER5L, IFI30, IGFBP1, IGFBP2, IGFBP3, IGFBP5, IGSF21, IKZF5, IL1RAPL1, ILDR1, ILDR2, ILK, ILRUN, IMPDH1, INA, INF2, INPP5J, INSYN2A, IRF4, ISL2, ISLR2, ITCH, ITGA11, ITGA5, ITGA6, ITGB3, ITPKC, JAGN1, JAK2, JAM2, JAM3, JAZF1, JDP2, JPH1, JPT1, JUN, JUNB, KAT7, KCMF1, KCNA10, KCNA2, KCNA7, KCNAB1, KCNB2, KCNC3, KCNG4, KCNH1, KCNH3, KCNH4, KCNH7, KCNIP1, KCNIP2, KCNIP3, KCNJ10, KCNJ12, KCNJ4, KCNK13, KCNK3, KCNK5, KCNMA1, KCNN1, KCNQ1, KCNQ5, KCNT1, KCNV2, KCTD12, KCTD16, KDM2A, KHDRBS1, KIAA1191, KIAA1549L, KIF1A, KIF21A, KIF23, KIF2A, KIF3C, KIF5A, KIFAP3, KLF6, KLHDC1, KLHDC10, KLHL10, KLHL11, KLHL38, KLHL40, KLHL41, KMT5A, KRT8, KSR1, LAMP1, LAPTM4B, LASP1, LAYN, LBX1, LDB1, LDLRAP1, LGI1, LGI2, LHFPL3, LHFPL4, LHFPL5, LHX8, LIM2, LIN28A, LINGO1, LINGO3, LIPE, LMAN2L, LMX1B, LNPK, LOXHD1, LOXL2, LPAR2, LPAR6, LPCAT1, LPIN1, LPIN2, LRFN2, LRIT1, LRIT2, LRRC38, LRRC4, LRRC4B, LRRC4C, LRRC51, LRRC74A, LRRC75B, LRRC8A, LRRC8D, LRRTM4, LRTM2, LSM14A, LTAP1, LZTS2, MACO1, MAF, MAGI3, MAMDC2, MAN1B1, MANEAL, MAP2K2, MAP3K20, MAPK14, MAPKBP1, MAPRE3, MARCKS, MAT1A, MAT2A, MAX, MBD3, MBNL1, MBOAT2, MCF2, MCF2L, MCOLN1, MCOLN3, MCRIP2, MCTP1, MCTP2, MED13, MED26, MEF2A, MEP1B, METAP2, METRNL, METTL21C, METTL26, METTL27, MFF, MFGE8, MGAT5B, MICAL2, MICU3, MID1, MIDEAS, MINPP1, MITF, MMADHC, MMD2, MMP16, MORF4L1, MOV10, MPP3, MPV17L, MPZL2, MRTFA, MRTFB, MSI1, MSN, MSRB1, MSTN, MSX2, MTMR7, MTUS1, MTUS2, MUL1, MVB12B, MXI1, MYADML2, MYBL2, MYL2, MYO18A, MYO1C, MYO6, MYO7A, MYO7B, MYOD1, MYOF, MYOM1, MYOM2, MYORG, MYOZ1, MYOZ2, MYT1L, NAA15, NAGA, NAMPT, NANOS1, NAPB, NASP, NBEA, NCAM1, NCOA2, NCOA7, NDE1, NDEL1, NDRG1, NDUFS1, NDUFS8, NECAB3, NECTIN1, NECTIN3, NETO2, NEUROD2, NFU1, NGF, NGFR, NHERF2, NHLH2, NHS, NIBAN1, NID1, NIPBL, NIPSNAP2, NKX3-2, NLGN3, NMUR1, NOCT, NOP16, NOTCH1, NOTUM, NPFFR2, NPTN, NPTX1, NPTX2, NR1D2, NR2E3, NR2F6, NR3C1, NRBP1, NRDC, NRG2, NRSN1, NRXN1, NSF, NSMF, NT5C1A, NT5C2, NT5C3B, NTN1, NTRK2, NTRK3, NUCB2, NXPE3, NXPH3, OLA1, OLFM2, OLFM3, ONECUT3, OPN4, OPRD1, OPRK1, ORAI1, OSBP2, OSBPL10, OSBPL3, OSBPL7, OTOF, OTP, P2RX3, PACSIN1, PAK6, PALM, PANX1, PAQR4, PAQR7, PARG, PARL, PARP6, PAX2, PAX6, PBX1, PBX4, PCDH17, PCYT1B, PDC, PDCD10, PDE3A, PDE4A, PDE4B, PDE4C, PDE6H, PDK2, PDXK, PDZRN4, PER2, PFKFB2, PFKP, PFN2, PGLYRP2, PGPEP1, PHACTR3, PHACTR4, PHLDB1, PHOSPHO1, PHYHIPL, PIAS1, PICALM, PIK3CA, PIK3R2, PIK3R5, PIP4P1, PIP5K1B, PIP5K1C, PIP5KL1, PITPNA, PITPNC1, PITPNM2, PKD1L2, PKM, PKP1, PLCB1, PLCD1, PLCD4, PLD5, PLEC, PLEKHA1, PLEKHA5, PLEKHA7, PLEKHF1, PLEKHO1, PLP1, PLPP1, PLPP2, PLS3, PLXDC1, PLXDC2, PLXNA1, PLXNA2, PNPLA7, PNPLA8, POU2F2, POU3F2, PPA1, PPARA, PPEF2, PPFIBP1, PPFIBP2, PPIP5K1, PPM1B, PPM1D, PPM1H, PPM1K, PPM1L, PPP1CB, PPP1R13B, PPP1R9B, PPP2R2A, PPP2R2C, PPP2R5C, PPP4R2, PPP6C, PPP6R2, PPTC7, PRC1, PRDX1, PRDX6, PRF1, PRICKLE1, PRKACB, PRKAG3, PRKAR1A, PRKCA, PRKCE, PRKD3, PRLHR, PRMT8, PROM1, PROX1, PROX2, PRPF39, PRPH2, PRPSAP1, PRR15L, PRSS35, PRTFDC1, PRTG, PRUNE2, PSMA4, PSMA6, PSMD11, PSME3, PSTPIP1, PTBP1, PTDSS1, PTGDR2, PTGER1, PTGER4, PTGS1, PTK2, PTK2B, PTP4A2, PTPRD, PTPRE, PTPRF, PTPRN, PTPRN2, PTPRU, PTTG1IP, PURA, RAB11FIP2, RAB11FIP4, RAB18, RAB19, RAB25, RAB26, RAB38, RAB3A, RAB3D, RAB5A, RAB5C, RAB6B, RAB8A, RAB9A, RABGEF1, RAD21, RALYL, RAMP1, RANGAP1, RAP1A, RAP2B, RAPGEF4, RAPGEF5, RARB, RASSF10, RASSF8, RAX2, RBBP4, RBFOX2, RBM24, RBM25, RBMS3, RCBTB1, RDH8, RFESD, RFX1, RFX7, RGL3, RGR, RGS13, RGS16, RGS20, RGS6, RGS7BP, RGS9, RHBDF1, RHCG, RHOT1, RHOU, RHOV, RIC3, RILPL1, RIMBP2, RLBP1, RLN3, RND2, RNF11, RNF126, RNF146, RNF150, RNF19A, RNF34, RNF38, RNPS1, ROBO1, ROM1, RPA1, RPE65, RPL5, RPS6KB1, RRAGC, RRM1, RS1, RTKN, RTN2, RTN4IP1, RUNDC3A, RYR1, RYR3, S1PR5, SAMD8, SAMM50, SATB2, SC5D, SCAMP2, SCAMP5, SCD, SCGN, SCHIP1, SCML2, SCN1B, SCN4A, SCN4B, SEC14L1, SEMA3A, SEMA4B, SEMA4G, SEMA6B, SEMA6C, SENP5, SERBP1, SERINC2, SERPINH1, SET, SFT2D2, SFXN5, SGCZ, SGIP1, SGSM1, SH2D3C, SH3BP4, SH3GL1, SH3GL2, SH3GLB2, SHANK1, SHD, SHE, SIN3A, SINHCAF, SIPA1L1, SIRT5, SKOR1, SLAIN1, SLC10A1, SLC12A2, SLC12A5, SLC13A2, SLC15A1, SLC16A1, SLC16A5, SLC16A6, SLC17A6, SLC17A7, SLC18A3, SLC1A2, SLC1A3, SLC1A7, SLC20A1, SLC22A23, SLC24A1, SLC24A2, SLC25A12, SLC25A29, SLC25A36, SLC25A38, SLC25A44, SLC27A1, SLC27A2, SLC29A1, SLC2A1, SLC30A3, SLC32A1, SLC35A3, SLC35F2, SLC35G2, SLC37A4, SLC38A8, SLC41A2, SLC41A3, SLC43A1, SLC43A2, SLC43A3, SLC44A1, SLC44A2, SLC44A5, SLC45A4, SLC4A1, SLC4A10, SLC4A11, SLC4A4, SLC5A6, SLC5A7, SLC60A1, SLC6A18, SLC6A6, SLC7A1, SLC7A10, SLC8A2, SLC9A1, SLC9A6, SLCO3A1, SLITRK5, SMAD3, SMAD4, SMAD6, SMAP1, SMARCA4, SMARCB1, SMARCC1, SMC6, SMU1, SMYD2, SNAP25, SNAP91, SNRK, SNX1, SNX10, SNX14, SNX18, SNX27, SNX4, SOBP, SOCS3, SORCS3, SORT1, SOX1, SOX10, SOX4, SP3, SPAG9, SPART, SPI1, SPINT1, SPIRE1, SPON1, SPSB3, SPTBN1, SPTLC2, SRC, SRL, SSBP4, SSH1, SSTR2, SSTR5, SSX2IP, ST3GAL3, ST6GALNAC5, ST8SIA3, STAC2, STAG2, STARD13, STC1, STK35, STMN1, STMN2, STOML2, STOML3, STOX2, STRA6, STRN, STT3B, STX11, STX2, STX3, STXBP1, STXBP5, STXBP6, SUSD6, SUZ12, SV2A, SV2C, SVIL, SVOP, SYNCRIP, SYNDIG1L, SYNE1, SYNGAP1, SYNGR2, SYNGR3, SYPL2, SYT1, SYT2, TAFA3, TAFA5, TAOK1, TAOK2, TAOK3, TAPT1, TARDBP, TBC1D10A, TBC1D12, TBCEL, TBKBP1, TCF12, TCF15, TCF3, TDP2, TDRD7, TEAD3, TECR, TEF, TENT4A, TENT5A, TENT5B, TENT5D, TESC, TEX2, TFAP4, TFRC, TGFB3, THAP12, THBS4, THRA, TIA1, TIAM1, TIGAR, TIMM44, TIMP2, TJP1, TLCD2, TLCD3B, TLCD5, TLE3, TLN2, TM6SF2, TMBIM1, TMC2, TMCC3, TMED1, TMEM120A, TMEM125, TMEM138, TMEM151B, TMEM163, TMEM168, TMEM179, TMEM184B, TMEM184C, TMEM222, TMEM244, TMEM254, TMEM255B, TMEM266, TMEM41A, TMEM47, TMEM54, TMEM60, TMEM63B, TMEM65, TMEM87A, TMTC2, TMX2, TNC, TNKS, TNNI1, TNNI2, TNNT1, TNNT2, TNNT3, TNPO2, TNRC6B, TNRC6C, TNS1, TNS2, TOB1, TOM1, TOM1L2, TOMM20, TOMM40, TOX2, TOX4, TP53BP2, TPR, TRA2B, TRAF2, TRARG1, TRHR, TRIM2, TRIM3, TRIM46, TRIM8, TRIP10, TRPC4, TRPC6, TRPM1, TRPM4, TSHB, TSHR, TSHZ1, TSHZ3, TSPAN2, TSPAN3, TSPAN7, TSPAN9, TSPOAP1, TTBK2, TTC39C, TTYH2, TTYH3, TUFT1, TULP4, TYR, TYRP1, U2AF1, UBA3, UBAP2, UBE2A, UBE2H, UBE2K, UBR7, UBTD1, UCK2, UCMA, UGT1A8, UNC119, UNC119B, UNC5C, UNC5D, UPF1, UQCRC2, UQCRFS1, UQCRH, USF2, USP31, USP43, USP53, USP54, UTP14C, VANGL1, VANGL2, VAPB, VASN, VAT1, VAV3, VCL, VDR, VEGFA, VEGFC, VIPR1, VPS26B, VSNL1, VSTM4, VTN, WAC, WASF3, WBP1, WDR20, WDR26, WDR37, WDSUB1, WFIKKN2, WFS1, WHRN, WIPI1, WLS, WNT2B, WNT7B, XKR6, XPO1, XPR1, XYLT1, YAF2, YES1, YWHAB, YWHAG, YY1, ZBTB16, ZC3H12A, ZC3H7B, ZCCHC24, ZDHHC12, ZDHHC16, ZDHHC18, ZDHHC20, ZDHHC23, ZDHHC3, ZDHHC5, ZDHHC7, ZFAND3, ZFAND5, ZFYVE1, ZNF106, ZNF281, ZNF385C, ZNF385D, ZNF503, ZP3, ZPLD1, ZRANB1, ZSWIM6
